Gene lists read by software from the paper's tables and supplementary files (Rummagene). Names were converted to human gene symbols, whatever the organism studied; row order is not kept.

Genes (28): ANXA10 ARID3B ARL4C CALD1 CEACAM5 CHAC1 CLDN18 CYP24A1 DDIT4 FOXL1 FOXQ1 GADD45B GAPDH GGN GNA13 KDM1B KSR1 MATN3 NIBAN1 PADI1 PCK2 PLA2G4A PLXDC1 PTPRH PTPRS RAB27B RNF41 RUNX2
Column: mmc1.docx-0-Genes
Caption: Supplementary material

Paper: PMC6796529
